Gene lists read by software from the paper's tables and supplementary files (Rummagene). Names were converted to human gene symbols, whatever the organism studied; row order is not kept.

Genes (853): ASAP1 ANP32B EIF4A1 TMSB4X KIF18B GNB1 UTRN MDN1 SLF2 TOX CHST11 RBM39 GNAI1 TGFBI ZNF536 MT-ND5 GALNT2 BTG1 FAM184A CBLB CYP27A1 GPAT4 TNS3 SRSF2 PTPN12 ASPM PTPRJ RABGAP1L TMEM178B KHDRBS2 ASAH1 BMPR1B ERBB4 PLD1 SOCS6 SET ATM DERA GTF2F2 FHL2 CENPP MAML2 HSPB1 ITGB1 SNX29 ADGRB3 NAV2 ORC4 DNM3 TM7SF2 CYSLTR2 TMEM232 RGS20 LUC7L2 FGF12 RALGAPA2 CCDC88A CHN1 RSF1 HSP90AA1 ZRANB3 BRIP1 SLC26A4 PPFIA1 CLU STK3 EEF1B2 RFX3 SKIL SCN9A ZNF462 XRCC6 CUL1 ZHX2 BAZ1A CD55 BNIP3L LHFPL2 KCNS3 WARS1 HS6ST3 ALG8 ADNP GFRA1 GYPC OCIAD1 WDR43 H1-0 PMF1 FLNA SYNCRIP LDLRAD3 SRRM2 TEX9 ZNF827 STIM2 MAP1B PTMA CCT6A SERPINH1 TAOK1 NUP155 HNRNPDL NLGN1 AHI1 TBC1D16 MYL12A SETDB2 SNX9 LIPA LRBA SSRP1 CCT5 ILKAP MAP3K20 H2AJ ZFX ANKMY1 XPR1 SLC25A27 BCKDHB NEGR1 ARHGAP24 RORA OSBPL6 ZNF644 NRXN3 E2F3 EML6 KYNU CD63 KIAA1549L RB1CC1 HSPA5 MZT2B IRS2 NUFIP2 EIF3A MPZL1 SLC16A6 OSBPL1A IFI16 CCDC43 RBM25 PCLO MINDY3 PSMA7 MERTK ARMH4 NBEA CNPY2 PTBP2 RBBP8 EXT1 HSD17B1 CENPF SLC25A13 MIPEP EMP3 TYMS DDX5 STEAP1B AKAP12 LYPLAL1 WDFY1 PTPN9 MCM4 IGF1R UNK DLG2 BACE2 ZMYND8 PDS5A FLRT2 SPAG9 QPCT NDUFS6 NAA25 TAOK3 PA2G4 SP100 HEG1 ARL15 PPP2R3A GPR137C TYRP1 MLLT10 RAB27A GPR155 CDH19 MYH9 FN1 GAS2 FAM151B SKAP2 MAP1LC3B SEPTIN9 RANBP1 SLTM OAZ1 ARHGAP26 MDGA2 TOB1 DEGS1 CSMD1 NPAS3 AAMDC TFPI2 KIDINS220 LTAP1 PPP1R9A PSAP KPNB1 MYO10 YWHAE LAPTM4B MAD1L1 UBR3 SPCS2 SLC2A3 CKB AFF1 COPE NSD1 KCNQ5 PPARD EIF5A KAT6B DKC1 ENPP1 PERP SRSF3 MFSD11 PHACTR1 GPC5 ANKRD30B ITPKB TBX20 FEN1 SF3B3 FSTL5 HNRNPH1 CENPK EXTL3 KCNH7 KIF5B CCNB1 RAN STAG1 PPP1R21 PCDH9 TRAPPC9 STK17A ALCAM FBXO16 BPTF GRN IL12RB2 SCMH1 ZNF714 FABP5 MIF EXOC6B PCDH17 GTF3C6 MYL12B DNPH1 SYAP1 NEK1 PDE4D ANK3 SGCZ RRM1 SOX5 MGST1 EIF4G2 LRRN1 ATL3 KIF3A DDX21 RPTOR NASP PUS7 MOXD1 PNN SMC4 YWHAB ADSS2 CCSER1 SLC44A1 NT5C KCNQ3 PRKN NF1 CDKAL1 FARP1 PAG1 ID4 SLC4A7 SOX6 DNAJA1 HNRNPAB TTLL7 LNPEP ARL4A NCKAP5 FANCI UTP20 TMEM205 DNER UBTF CDH11 MRPL12 ST6GAL1 C1QBP TMPO SRI PDGFC TCERG1 ANKRD11 TESK2 GRK5 SSH1 ARPC1B ZFP91 PRMT1 CHCHD10 RAPGEF2 PPP3CA FUS DHX9 HDAC4 LDHB ATP8A2 PRKG1 ATP6V1D GULP1 SKP1 CANX RIMS2 MSRA MLANA PRR11 ALK MYO5A S100A10 FRMD4A RGL1 FRMD5 NME2 RCAN2 TACC1 HS3ST5 PLP2 MBNL2 ZSWIM6 LDHA SERINC5 TXN TES NUCKS1 SORBS1 TCF25 CTNNA2 PLCL1 MMS22L SLC24A3 CDK4 LAMP2 DIP2C EGFL8 SEMA5A PTEN FMN1 DPM1 STXBP5L HINT1 PHF21B MPC1 AHR TENT5A GAB2 KAZN SMARCC1 ETS1 GRB10 U2SURP ILF3 NPAS2 PAPSS2 IGF2BP1 RPL22L1 LINGO2 CNTN1 HEATR5A CUX1 LIMA1 TGFB2 SMARCA4 SNAPC1 QSER1 ONECUT1 HNRNPK MID1 MITF RFTN1 TUBB3 LARP1 RHOJ ROBO2 ROBO1 ENOSF1 NHSL1 CEP170 CNTNAP2 ARID1B SLIT2 ATG4B EVI5 PHF14 ADAMTS2 DIP2B CD44 UCK2 USP13 PPM1E ACVR2A PCNX2 CCDC171 AGTPBP1 DOCK4 PUM3 TIMM13 MXI1 HLTF SLC1A3 XRCC5 GALNT3 USP9X IDI1 DAB2 KLHL28 HNRNPD ACTG1 FASTKD2 DDX17 PARVB XRCC2 SERPINI1 ETV6 SNRPE EZR MAPT DOCK10 CXCL12 SUCLG2 SGCD MGST3 LYST TET3 DST MTHFD1 PDLIM3 PPP1R14B SLC25A4 PCLAF COL19A1 JMJD1C SELENOH METTL16 CPNE4 ST6GALNAC3 CHD9 PTRH2 XPO1 TEAD1 PRKAA2 TIMP2 MKI67 PKIB TMEM260 ADAMTS6 UBE2E2 TUBB2B P3H2 RIF1 HES6 SSBP2 CSDE1 SOX10 EIF4G1 STK4 BCL2L11 PPIB RPS6KC1 ID2 RGS1 SOX4 MYO1E MTDH RSU1 AURKA IKBIP NNT NOP58 METTL8 HSPA8 PRDX1 DOCK1 CIT WWOX PARP8 IFT88 ZNF704 CEP128 CSE1L HNRNPM TASP1 SLC11A2 PLP1 PFN1 CLEC12B TOMM40 RPL10 PLD3 HSPH1 DNMT1 FASN ODAD2 H3-3A PEG10 RAB3C COX6A1 NDUFB2 PTPN13 PBK ACACA LMNB1 GPR158 BMP2K GSK3B RNF144A URI1 ANKS1B POP1 DHRSX EVA1C MSI2 CSRNP3 EPHA6 FARP2 TRMT11 BBS9 TUBA1B TMEM97 TUBB TXNRD1 GAS7 FNBP4 BAZ2B CLIP4 TFRC NRG1 GPI PRKDC FOXP1 XPO4 SPTAN1 TIAM2 CTNND2 LIMS1 HSPE1 DDX46 PUM2 MRTFB ST6GALNAC2 GPHN TM9SF3 RTTN TSC22D2 GPR143 NCOR2 CDH2 LRMDA CFAP299 FNBP1L FOXP2 CRTAP ADARB1 DPYD PRKCE QKI TSHZ2 PRR16 CBR1 SCD EPS8 NRP2 COXFA4L3 FTH1 SERTAD2 RBFOX1 CABLES1 SAP18 ZNF608 HNRNPA2B1 DCLK1 MCM7 KIF5C RGS7 ITGA9 CPNE8 ATP8A1 BRCA2 NUCB2 DIAPH2 LRP2 RALGPS2 PLEKHA5 IFT80 MIMS2 PSMB5 FUBP1 NPM1 ADGRA3 MAP2 FGFR1 KCTD8 SHTN1 STAG2 PON2 ATIC PLEKHH2 PRKD1 SLC15A4 SMC1A ANTXR1 CHSY3 CD59 TRIP12 PLPP2 UBE2E1 SSH2 ATP11A AATF BAZ1B SFPQ CACNA1C CNTN5 ARFGEF2 SSU72 RCN1 IGF2BP2 H2BC5 SENP6 ACBD6 HIF1A MAGI1 SMURF1 PAEP PAM ECPAS NDUFAF8 RAB38 LMCD1 TMX2 KCND2 SUCO TSPO TBC1D5 AUTS2 TMEM87A OXR1 DPYSL2 ESR1 NCAM2 EDNRB IGF2BP3 IL6R AIFM1 RPL7L1 ENPP2 SLC25A5 DLGAP1 FBXL7 HDAC9 BASP1 MET NUCLEOLIN CCDC137 SAMD12 SRSF7 DCT NUP205 FBXO25 RAB17 OSBPL3 PPP1CC PCSK1N PBRM1 ZEB2 HLA-B DAAM1 CBR4 CCPG1 CELF2 DLGAP2 RAB33A ROR1 SPART LSM7 A2M HSP90AB1 KPNA2 SESTD1 CERS6 DACH2 CRYAB CYBA CHD3 IGDCC4 CPQ TPK1 MECP2 GJC1 AIG1 ADGRG6 PAX3 HNRNPU DNAJB4 MTHFD1L PLOD2 TANGO6 EID1 TMEM117 STC1 H2AZ1 TTC12 NR4A2 ARFIP1 HSPA9 INHBA STK32B FCRLA NR3C2 MT2A SYT1 RBMX ZFR DTYMK OCA2 ABCA13 MCPH1 SHLD2 PTPRG EGLN3 ZNF277 MBP IPO7 PAICS DNAH7 TXNIP NME1 SH3PXD2B GRM1 APLP2 CYTH3 OTUD7A CCDC148 PRRC2B ATXN10 VCL TMEM258 PLA2G12A ENO1 GSTO1 POLQ INPP4B ALX1 SLC43A3 SPHK1 HNRNPA3 CDH12 HSPD1 UBE2H CHKA NSD2 TIPARP RIOK3 ANKRD17 R3HCC1L MCM3 PLOD3 ERBB3 AMER2 LARS1 NAV1 PHKB TMEM33 RUNDC3B CALCOCO2 NCOA2 ITPR2 CDK2AP1 TRIB2 DNAJC1 SLCO5A1 SAT1 LIMCH1 HNMT VDAC1 ITM2B CCN1 MMP14 N4BP2L2 TTYH3 RPH3AL ZFYVE16 PDE1C OCIAD2 RERE NBEAL1 HMGB1 HNRNPH3 GPATCH4 CCT3 SFMBT2 COMMD10 NME7 ABCB5 HTR2B NR6A1 MYEF2 CHSY1 ATP6AP2 TLK1 ITGB8 NCAM1 PDE3A CADM2 BNC2 PDZRN3 ARHGEF10 TNRC6C JARID2 ADARB2 SNAI2 DIAPH3 GTF2I HEATR1 RTN3 FMNL2 DENND4A
Column: crc-22-0518-s01.xlsx-Supplementary_Table_S2-Supplementary_Table_S2_DEG_analysis_of_scRNA-seq_data; crc-22-0518-s01.xlsx-Supplementary_Table_S2-Unnamed_7
Caption: (TBS-T) at room temperature. The blocked membranes were incubated with primary antibodies (shown in **Supplementary Table S1**)  Supplementary Table S1;List of resources (antibodies, primers, siRNA).Supplementary Table S2;DEG analysis of scRNA-seq data.Supplementary Table S3;Upregulated GO terms of BP.Supplementary Table S4;Downregulated GO terms of BP.Supplementary Table S5;Motif enrichment calculated by FindMotifs tool  Click here for additional data file

Genes (559): MAFA ETV6 PITX3 GSX1 TBX4 EN2 ZIC5 ZNF410 MNX1 NHLH2 HAND2 PAX7 ZNF263 NFAT5 EGR3 ZBTB14 KLF2 MGA HSF2 EMX1 MAX GRHL1 MEF2C ETV3 TCF7L2 MSC GATA1 KLF16 BATF BARHL2 MSX1 IRF1 NFIA ARNT2 FOS TEF E2F8 ZNF460 FEV TCF3 RFX2 NEUROD2 RORA SRY FOXP1 NFIB ONECUT1 NR6A1 CENPB CEBPG MYBL2 MYOG ELK3 PROX1 SOX12 SNAI1 LMX1A ATF2 PBX1 SREBF2 TP53 POU2F1 ELK1 EOMES ASCL1 BACH2 FOXI1 VSX1 SP4 FOXC1 NFATC1 GATA2 ZBTB32 MYB IRF5 MZF1 ZNF652 SCRT1 NFKB1 POU3F4 E2F1 HOXA2 RHOXF1 OTX1 PKNOX1 ETV1 MYF6 UNCX FOXF2 ETV2 CREB3L4 ATF7 HOXA4 CDX4 ONECUT2 IRF8 ZNF140 XBP1 GSC2 ZNF382 SMAD3 OLIG3 PHOX2A PPARD E2F6 HOXB6 PDX1 NR4A1 RUNX3 ZNF75D ELF4 BARHL1 SOHLH2 MAFG VAX2 NFIC TBXT HOXB3 TCF4 HSF4 MEIS2 GMEB2 ONECUT3 CEBPA HES2 VENTX ZBTB7A CEBPE FOXP2 PLAGL2 E2F3 ATOH7 FOXE1 NR1H4 HES6 FOXN3 ZEB1 FOXP3 TEAD3 PRRX1 ZBTB33 RUNX1 PAX5 NEUROD1 HLF SNAI3 PAX3 NFIL3 ZBTB26 LEF1 MEIS1 NHLH1 TFAP2E IRF6 TBX3 LHX2 TFAP2A ZBTB18 FOXO3 VSX2 KLF13 RELA TBP HOXB5 FOXA1 TBX20 PAX9 NR1D1 TFAP4 MEOX2 OVOL2 E2F2 HOXC11 HEY2 GLIS1 HES5 ZSCAN29 MNT CREM FOXA3 KLF14 GLIS2 PAX4 ZNF684 TBX21 POU5F1 SOX18 ESR1 ZNF528 SIX2 EGR2 SOX8 KLF4 PKNOX2 HNF4A DPRX HOXB7 HOXC8 KLF15 SOX2 POU1F1 ERF LHX9 THRB ELK4 HOXC4 ERG RORC BATF3 OSR1 SREBF1 ELF2 SOX14 EBF1 EMX2 GBX1 RFX5 SOX21 NR4A2 RUNX2 FLI1 GCM1 CEBPD RAX2 GSC SPI1 NKX6-2 MITF MSGN1 JUN IRF7 DMRT3 PITX1 BACH1 ZNF274 SPDEF NR1I3 HOXB9 SIX1 CREB3 SHOX TGIF2 KLF5 TFAP2C HOXC9 GFI1 PPARG ZNF740 GBX2 SP2 NR2F1 SPIC EVX1 HOXC10 NFE2 BHLHE40 IKZF1 BARX2 ETS1 E2F4 NKX2-2 HOXD10 ZNF148 PBX3 LHX6 MYC TBX5 HNF1B GRHL2 ETS2 POU4F3 ZFP42 GATA5 FIGLA OLIG1 NFE2L1 E2F7 TCF7 RAX ESR2 USF1 FOXD2 CLOCK POU4F1 CTCFL LHX5 ZBTB7B TBX6 ZNF136 MEF2A TFE3 STAT1 HLTF ZNF135 HINFP POU6F2 ESRRA ZIC3 HOXB2 STAT3 MEF2B THAP1 MYF5 INSM1 FOXA2 HES1 NR5A1 ZNF317 GATA3 PROP1 EBF3 ZBED1 NKX2-8 TGIF2LY TGIF2LX CEBPB IRF3 YY1 LIN54 EN1 PRDM4 NFKB2 RXRB FOSL1 FOXO4 FOXC2 IRF4 ZBTB6 ELF3 DLX6 RORB MEOX1 NFYA HOXB8 ZNF24 BARX1 ZNF282 PBX2 ELF1 NFATC4 GATA6 NKX2-3 GSX2 SOX9 SPIB POU6F1 NFIX RFX7 GLI3 NFATC2 TBX2 PITX2 NR2C2 JUND DRGX MYOD1 ALX3 NEUROG2 KLF17 HIF1A LBX2 TFAP2B SP8 FOXK2 SOX10 IRF9 CREB3L1 RBPJ NFYB FOXH1 YY2 MAZ MAFF VDR EGR1 ATF6 ZNF384 BCL6B EHF KLF10 MYBL1 TBX1 VEZF1 ELF5 HIC2 SCRT2 NFYC RFX3 TEAD1 ZNF682 TCFL5 ISL2 TBX15 TBX18 CUX1 PLAG1 ESX1 DUXA TP63 TWIST1 HOXA13 FOXK1 REST FOXO6 NRL PRRX2 POU5F1B HOXD11 HMBOX1 ISX TFEB BHLHE41 BCL6 SP1 ESRRB MEIS3 JUNB OTX2 KLF6 CREB1 HOXA1 MEF2D HOXC13 FERD3L IRF2 ZIC1 FOXB1 TEAD4 HOXA9 OLIG2 HOXD4 LHX1 THAP11 MSANTD3 HOXD9 LMX1B DBP MYCN KLF11 PHOX2B HOXA7 GATA4 FOSL2 KLF3 EGR4 HOXD13 HESX1 GLI2 REL BHLHE22 NKX6-3 PRDM1 CDX1 TFEC ATF4 GABPA NR2F2 POU3F1 CUX2 TCF7L1 NRF1 RARA JDP2 TEAD2 PAX1 NR3C2 HOXA5 TFCP2 BHLHE23 OSR2 VAX1 RFX1 DUX4 RFX4 MTF1 POU4F2 MAF SOX13 HOXC12 TGIF1 TLX2 HSF1 MSX2 HOXB13 ETV5 ARGFX ZNF449 NEUROG1 LBX1 SMAD5 POU2F2 RELB MIXL1 RXRG NFATC3 HOXD8 MAFK MLX FOXL1 POU3F3 DMRTA2 HOXD3 HEY1 HOXA10 ZFP57 HOXD12 ZNF341 NKX6-1 SOX4 FOXG1 MXI1 TFDP1 ZKSCAN5 CTCF SRF HNF4G NR1I2 SOX15 RREB1 ZBTB7C CDX2 ZIC4 NR2C1 ATF3 HNF1A PAX6 DLX5 ZKSCAN1 ZSCAN4 GLIS3 FOXD1 BSX POU3F2 ZNF354C GCM2 ETV4 HOXA6 POU2F3 USF2 ZBTB12 MLXIPL ZNF16 TBR1 OVOL1 NOTO TBX19 ZNF143 TP73 EVX2 HES7 SP9 NKX2-5 NR1D2 KLF9 SP3 DMRTC2 SNAI2 HOXB4 NR3C1
Column: crc-22-0518-s01.xlsx-Supplementary_Table_S5-Unnamed_8

Paper: PMC10317042
